Paper: PMC12239464
Gene lists read by software from the paper's tables and supplementary files (Rummagene). Names were converted to human gene symbols, whatever the organism studied; row order is not kept.

Column: 13578_2025_1436_MOESM1_ESM.docx-2-Antibodies
Genes (10): METTL3, YTHDF1, YTHDF2, ACTB, IRF2, IFI44L, GAPDH, METTL14, ALKBH5, YTHDF3
